Paper: PMC13650030 (part 1 of 2)
Gene lists read by software from the paper's tables and supplementary files (Rummagene). Names were converted to human gene symbols, whatever the organism studied; row order is not kept.

Column: ADVS-9999-e78208-s001.xlsx-Supplementary_Data_2-Unnamed_2
Genes (432): RTL8B, N4BP1, COMT, LTA, TENT4A, CUTA, NFE2L1, STRADA, BCL2L13, RETREG2, GAGE12J, SNX8, AGRN, PDK4, GSPT2, ALG3, TMEM120B, USP29, SERF2, SPTY2D1, GSDMA, WBP1, LGALS7, URM1, SALL1, TCTA, MTF1, DTD1, ETS1, HOOK2, NUP153, ZNF614, JSRP1, OR2AG1, CHPF2, ATP6V0E1, U2AF1L4, SGF29, TOMM34, ATP6V0A2, CMTR1, HAMP, IRF8, CHAC2, LY6G5C, ZFYVE21, ZBTB47, MCAM, GRN, EEF2K, CYP4F12, RYBP, CD52, TMEM37, ERMP1, XRCC3, FAM3A, OR5C1, KBTBD12, PIMREG, TBC1D31, SLC27A5, NT5C3B, IFI44L, RBM14, AP4M1, TIGD5, SEMA6A, PAQR8, KIF4A, ANKRD55, MRPS18B, TNIK, B3GAT3, SCPEP1, MMRN1, PRPF31, ALKBH5, POTEH, NUP155, DDRGK1, NT5C3A, RASSF2, TMEM67, NAGK, CTDSPL, PRKX, OLAH, TOP3B, GNL1, CCDC15, DAG1, SLTM, KCTD14, ERCC1, CSK, ZNF639, AKR1C8, MPC2, SNRPD2, DOCK1, CENPN, MIOS, IFITM1, CDC42EP5, MRPS15, LGALS9C, ATN1, UQCRFS1, SLC15A2, HOXC9, PLXNA4, CDC6, EIF6, FANCC, PIGP, OR4D5, SSR4, TFF2, ZNF407, ZER1, HSD17B2, B4GALT1, STIMATE, VPS26A, PLB1, NAGLU, ZC3H12D, OR14J1, DUSP23, LPXN, KISS1, TMEM218, CTDNEP1, IRX3, MRRF, OR52L1, MAGED1, SELENON, TBCB, DAP, FRG2B, FASTKD5, DEFB132, WWC3, ZNF547, GPR87, ZNF417, ACAP2, SCAMP5, DNMT1, PSMG3, H4C6, TMEM190, LILRA2, GADD45G, LYPLA1, SLC61A1, TP53I13, ACSS1, ZNF585A, INCENP, A2M, DPPA2, HEXB, ACTN4, MRPS7, DGCR6L, H2BC13, BICRA, SPECC1L, CCNB2, ZCRB1, KRT35, SARNP, BRD9, ABLIM1, PXMP2, SF3A3, IFI27, ADGRG1, CCNE2, GH2, LMNTD1, RNF215, PSME4, ALDH1A2, IL10RB, FOXM1, TMEM205, CMTM5, FCGR1A, TCP11, CCP110, LCE2B, SNX18, IL33, THAP8, XRCC1, PHETA2, GTPBP10, FAM181B, TRIL, TCHHL1, UBE2J2, DNMT3A, CHIC2, POLE, MYOM1, HDAC1, PER2, CCDC124, FSHB, NUF2, CCDC3, JAM3, RBP7, MYBL1, ATG7, MAST4, KLHL6, OR2L13, GSTP1, RHOU, RNF185, UVSSA, SS18L2, PROCR, OR8H2, SPACA6, TLCD1, ATPSCKMT, LDAF1, FOXJ2, PPP1CC, WASF2, GGNBP2, PCDHGC3, NUDT1, GOLGA5, ACSBG1, CD24, CKAP2L, SPAG7, TMEM219, CCN5, PRAMEF6, SETD1A, TULP2, UNC50, NEK2, SCAMP3, MTA2, PTGER1, PPT1, TMEM214, TRMU, WDR46, STK31, BOLA3, RBM34, ACTN2, SLC25A11, RSAD1, IRX5, ORAI3, ADGRL4, RFXANK, CIMAP1B, ZNF335, DAGLA, NDUFB7, DPY19L3, DCUN1D1, SPATA18, NUP214, H3C14, MIPEP, MCRS1, CD27, NAT14, POP5, ANKMY1, OR4K17, FAM107A, SPATA20, TAF12, MLEC, FRMD8, ZNF672, POLR3B, SLC35A4, PDCD2, PTPRC, NCAPD3, RIC8B, HAPLN3, PABPN1, ZNF287, TSPAN31, TRIP4, KRT28, RRP15, CD68, HMGB3, DYDC2, IFI27L1, QRICH2, CARD11, PAQR4, BMP8B, CLCA2, PCSK7, EMC8, H2BC14, DPYSL3, NLRC3, MORC2, PI4KB, NUP88, GAB3, TM2D2, NR2C1, ARAP1, FUZ, TCF7L1, MBTPS2, OR5W2, NLGN4Y, ODF4, ZNF548, TRERF1, MOV10, ETV7, PTPRG, ZC3HC1, LCE1D, SPTLC3, ADGRF5, TSPAN17, NUDT16L1, EPN2, FEZ2, DENND4B, PARP9, WDR91, BCAT1, CCNF, SUV39H1, GPATCH3, VPS37A, PINX1, ADRB2, CDC20B, TUFM, SLC35B1, COL9A2, ECT2, SENP1, NME3, ZNF200, HOXD9, ATOX1, PLIN5, LTBR, CATSPERT, PEF1, INSC, SEC11A, ILDR1, ONECUT3, DHRS4, CYB561D2, RNASEL, CKLF, SIGLEC5, FOXN3, YIPF1, PAM16, ADIPOR2, CDRT4, DCTN3, DCLK2, EEPD1, EVA1B, HMGN1, FREM1, CCL17, LRRC14, POLG, NUTM2G, ZNF76, NFATC2, CD2, GDPD5, CHD8, NDUFA3, ITGAL, RPTOR, USP2, CNTROB, CNTLN, ABHD11, RASL12, FOXN4, ZNHIT1, DNAJC8, ZNF35, RNF31, PUDP, CLDN5, FGD2, TMPRSS2, NAA60, NDUFA13, TMEM164, HTT, NDE1, POLR2L, HSD17B10, SAP30BP, AKR7A2, EXOSC2, H2AC14, NOS3, ARHGAP25, ELOB, DEDD, DUS3L, BCL2, RTKN, GUSB

Column: ADVS-9999-e78208-s001.xlsx-Supplementary_Data_2-Unnamed_3
Genes (1394): MYBL1, FLNA, ZSCAN5A, PLPP5, PTGFRN, SEC23B, COL5A1, GLIPR1, PHF13, LDHA, RPL32, TRAF6, ELF1, RACK1, TMEM208, MRPS22, COX20, TCF23, XKRX, GALNT10, GLIS2, VAT1, TEX10, MYD88, HOXD10, CDCP1, APCS, PRX, CAV3, PRDX4, CERS2, LTA4H, ZG16B, TRPC6, AMIGO2, NUFIP2, SPRY1, DVL3, GNAI3, SLC1A5, EXOSC9, PIGC, IRF2, GUCA1A, ACTB, POLD2, PABPC1L, KHDC4, PLP2, NNMT, CENPN, AEN, RAB9A, GINS4, NRDC, ZNF516, NFKB2, ATP7A, STC1, ITGA4, TTC36, IGF2BP3, SLC11A1, TGFBR2, ENAM, NDUFS6, CMTM3, SLC39A4, ANPEP, ZBTB1, GNAI2, IMPDH2, ZNF57, SMCHD1, ATG3, SLC2A10, LCLAT1, TIMP3, SELENON, ZNF800, LTBP3, MAK16, NRTN, PFN1, PRPF38A, SLC30A5, UBE2H, CD70, KIRREL1, TAF4, S100A8, VOPP1, CD163, RAC1, DHX40, LRRC18, AMMECR1, PPP1CC, MAFB, CYP4V2, PMP22, TNFRSF1A, TRPM5, LSM8, JCHAIN, BARD1, PRRX2, COG3, ITPRIPL2, TENT5A, BORCS8-MEF2B, IL27RA, PFKFB4, SNRPB2, SLC22A8, PPP2R3C, SMS, RBL1, DAP, GSDME, C1R, CDK4, ERGIC1, AHSP, SPINT1, MMP14, TMCO5A, CBLC, GANAB, ACER1, SLC35D2, ENTPD8, TMEM214, SF3B1, DPYD, RAB28, DRAM1, CRYGD, DOCK2, HTR3A, FAM3C, TMEM209, CYP3A7, LMO2, GPX8, CD207, PTPN18, CDH11, ARF6, NPIPA8, PGM1, OR10J1, CTXN2, MS4A14, PPP1R3B, EFL1, PATL1, SCARA3, MYO1G, CCL13, HSD17B14, NKIRAS2, LDHAL6B, RBM39, NUTM2A, ETAA1, ALKAL2, CNIH1, RSL1D1, RLN1, DNAJC13, WWTR1, B4GALT1, TCEAL9, NAT1, TMBIM6, SNAP23, MPIG6B, LPL, HIF1A, RAB31, EIF4B, CD209, ARPC1B, LCE6A, ABT1, CDKN1A, TREM1, TNFRSF21, RAB7A, KLF7, KLF4, BCL2L11, KDM3A, SRPRB, KRT75, CCDC169, PHB1, EFEMP2, CEP55, TAS1R3, CFI, PEX10, TMT1B, CMTR2, FABP7, OR56A5, PSMA2, SPR, SLC2A4RG, CAPN12, AEBP1, MXRA5, BIRC2, RHOA, CTTNBP2NL, PRKD3, ARID2, GRN, SIL1, CRCP, ZNF571, PROM1, MCPH1, FSTL1, ZBTB6, IMPDH1, ELK3, TNIP1, CD63, HSPD1, NOTCH3, TTLL3, SLC26A3, GOLGA4, POT1, GPBP1, NEK6, LIMD1, UQCC5, GLMN, RIN3, KLHL20, CYREN, TMEM88, POLR2M, ACP3, VNN2, SHOX2, MALT1, MTCP1, ETS1, EPHA2, MYL12A, MFAP4, SH3PXD2B, CPAP, TRIM75, UBAP1, ANTXR2, MYL2, FAM9A, TMEM70, STX16, RDX, ACAD9, KDELR2, PHLDA1, CSTB, PRF1, PCDHB3, TMED9, SUMO2, SP110, ITGAM, IKZF1, RPL11, OSMR, UHRF2, HORMAD1, STEAP3, DHODH, TARS1, HSPA1A, PLAGL2, GATAD2A, VEGFA, WEE1, AARS2, MARVELD1, ERRFI1, ZC3H12C, PSME4, GLMP, TMEM120A, CCKAR, SLX1B, JPT2, PDS5A, CDHR5, TTC13, PROC, ZNF302, CLIC3, FAM114A2, STT3A, HMGA1, EFNA4, SERPINE1, APOBEC3G, CSF2RB, WDR43, RNF216, HSPB1, ZFP36L1, GCC1, CDK2AP2, MS4A6A, MAGT1, GTPBP3, CLEC12A, NID1, GNA12, GPR34, WDSUB1, UTP3, SLPI, ARL4C, DDX1, SLC9A3, LRRC17, ZDHHC12, ITGA7, SPHK1, BOC, C1QTNF8, RSPRY1, LCE2A, RTRAF, RPS3A, HBP1, CRTAP, ASCL2, CLDN12, PDIA6, NUP155, COQ2, DPH6, MRPL34, NUMB, RAI14, PUS7L, PSME3, TRMT2B, GPX7, POLE2, RPS4X, RCC2, GTF2IRD1, ABCE1, RPSA, CAST, RWDD4, BCAT1, CLEC1A, MGAT2, TWIST2, KARS1, PHOSPHO2, CYTIP, RPS29, MYOF, SOCS6, NOTCH2, HEXA, RAD18, RAET1G, EEF1A1, ZFAND3, PTN, DEDD, HEXB, MIER3, TBL2, ANGPTL2, POGLUT1, LDLRAD3, OR12D3, S100A11, TGIF2, PLOD1, ANXA2, SEC31A, HOXC8, ACTG1, RBBP4, GCSAM, RO60, CSF1, ECRG4, CYBC1, OR13A1, NRP1, RHOQ, LILRA6, SELENOF, NCBP2, S100A6, GPATCH1, MIXL1, FAM20C, SRGN, ADAM10, PARVA, ITPR3, HHEX, GSTCD, LOC101929773, VEGFB, TOR1AIP2, ITGB3BP, GPR78, EGFL6, SRI, HOXA10, MICOS13, TRMT61B, APOL6, PMPCB, THADA, HOXA1, GNB4, FREY1, CD99, ADAM9, CREB5, SDE2, PTER, DDX60L, FCRL6, ARHGAP30, OIT3, MATN4, SERTAD2, GAS2L3, RREB1, LRP1, INTS2, ACTR10, TSLIG2, FPR2, CEBPB, P3H1, KLHL8, FZD6, DTX3L, CHST3, PPP1R18, ERGIC3, SRSF3, LPP, GJA4, GYPB, HDAC10, SPN, AGA, KRTAP11-1, RPLP0, NHEJ1, NSL1, DISP1, GJB2, TGFB1I1, MOSPD1, APH1B, GNG12, SMO, SEC61A1, PRRC2C, CHMP4A, CMTM6, ADGRE5, SP100, CMTM7, CAPG, HMGB1, CAPN2, COL15A1, NRP2, RAB10, IZUMO1, SLC35B1, PLA2G2A, NUP85, HOXC6, TMEM131, PRRG2, ARRDC3, H3-3B, OXTR, CST2, H2AC6, ARSI, NAMPT, GALNT12, TRA2B, NFKBIZ, HCRT, CHAC2, SIGMAR1, UBLCP1, MOB3A, MDM4, MED14, KNG1, S100A16, CCDC42, PRP4K, TFRC, C5orf15, WIPF1, IPO7, PBDC1, MMP13, ANXA5, EHD2, RFC2, PAK2, RCOR1, SP5, TNC, GATAD1, MYO1A, CCT4, GLRX, SRP72, BTF3, HOXC9, ITGB1, HACD4, EFCAB13, HLA-G, BPIFB6, TOMM20L, TMEM263, PAPOLA, YES1, SLC39A14, RBP1, CFD, SEPTIN2, MBD2, PSMC2, LAP3, RPL35A, SPMIP2, ESPN, MCM3, YKT6, RPL5, DDIAS, FAM156B, FCGR3A, ZEB1, COL4A1, TMEM150A, ZSWIM4, A2M, NUP50, PRDM15, SCNM1, RPL4, LIPG, ROM1, PEAK3, TNFRSF10B, ECE1, EIF4G2, ODAM, SLC35F5, PKD2, TMEM61, OR8B12, CDKL3, OSBPL9, EPHA1, PARP4, DRC10, FANCF, WASHC1, GGH, ACTN4, ATG10, CTAGE9, SPSB1, ZNF425, ERAP2, TRIL, LGALS3, BNIP2, IFT22, OSBPL3, DAG1, RAB1A, TCF7L2, CMPK1, MYL9, MAGEB18, PRSS33, ZC3HC1, PLOD3, CTBP2, IGFBP1, MRPL3, MPZL1, TIMP4, ACTL6A, KIF18A, ATP11C, IFRD1, POTED, H3C12, TIPE3, TKTL2, BNC2, SF3B4, SLX1A, APRT, XG, SP1, B3GNT9, PURB, LAMB2, HSD3B7, P4HA1, ZCCHC8, NOX4, NOP10, RPS7, GPBAR1, STON1, ZDHHC6, ANGPTL5, WAS, FOXD4L1, RPS11, PLEKHA2, HMGB2, RBMS1, SERPINB6, SORBS3, CREB3L2, PDLIM4, EXOSC1, ZNF740, GMNN, TRAT1, CCDC9B, MBOAT4, PTPN7, TM4SF1, NOP58, SPRY4, UNC119B, TTC17, ADAM17, SOCS3, AKAP13, CKLF, DMTF1, TGFBI, ACTR3, ARSD, NCF2, HNRNPM, DPAGT1, B4GALT3, TLN1, ZNF888, G0S2, DARS1, HMGCL, MALSU1, MCIDAS, NANOGP8, TNFRSF10A, PTPN13, CLEC10A, AIF1, LMAN1, RAB8A, LAMC1, DLST, KRTAP9-4, NSA2, MROH6, APLN, INO80, SEPTIN9, RS1, ZNF395, PTBP3, LIMS1, KRT78, CIDEB, RPL6, CLIC4, SPRED1, SH3BP2, VMP1, TXN, EPRS1, CYBB, TMCO1, H1-3, OLFML2B, ADAMTS9, ZC3HAV1, GGN, RPL23, SLC22A12, CSNK2A2, RASSF1, MSN, DET1, KRT37, TLR8, SMIM30, RRP1B, CLPTM1L, DNMBP, IER3IP1, GRK1, METTL2B, SBNO2, EVC, PGAP2, ZCCHC4, ACSS3, SLC30A7, LSMEM1, AP3M1, ADSS1, ZP2, TMEM184C, PYY, IQGAP1, NBDY, SMIM3, SLC66A1, SLC16A6, OXA1L, COL4A2, PROS1, GLI3, XRCC1, HEATR6, DSG2, MAN2B1, GEM, DDX60, LOXL1, ZNF275, PROSER2, CXCL16, SF3A3, DNAJC25, EIF2S3, BNIP3L, CLEC5A, SPATA1, ZNF28, NEDD9, SMNDC1, GARIN4, EIF2AK1, NUTM2B, FZD5, DCT, MEPCE, EBPL, DNAJB5, NRBP1, TRPA1, TMEM39A, ACTL8, HSPA5, KRTAP1-1, KPNB1, FOXO1, CANX, ROCK1, ALK, DTYMK, PHC3, MAPK1IP1L, PCOLCE, CALU, ZNF317, ZNF107, EPHB4, NLRP14, MYH8, DDIT4, HSPBAP1, PARP14, ATF7, ANKRD49, IL1R1, SINHCAF, TRIM4, FLOT2, ALPK3, RHAG, TMPPE, UFM1, FJX1, KYAT3, TRIO, C2, EDA2R, TCEANC2, APOBEC3C, TAS2R31, MAGOH, PLAC9, REXO5, SCPEP1, KDELR1, ACBD3, MCCC2, S100A10, TFB2M, CNOT2, ATF3, TMIGD3, LGALS3BP, EIF3J, CDCA7L, NPC2, CEACAM7, CEBPD, RPS27L, MVP, TIPARP, XPOT, PTPN21, BAZ1B, BANF2, MVB12A, PADI3, HNRNPF, TNFSF4, ELOA, ITGA3, SLC35C1, ERH, COL13A1, RPL18A, ARHGEF6, LYN, HHIPL2, WDR5B, TRIM60, DECR2, ERI1, TTC23, ARAP3, VIM, SNX6, OBP2A, NAP1L4, SEC24A, CARD19, GPNMB, CHPF, RPS25, RAB11A, CNN3, TRIM56, AIFM1, ARL2BP, KCNK13, KRT77, PIK3AP1, FOXE3, H6PD, LGALS1, HNRNPH1, RUNX1, GLI2, NOL3, FADD, LCTL, CIMAP1C, MAGEC2, TNPO1, DHH, MPHOSPH10, MAB21L2, FIBIN, SCFD1, TGFBR1, SLC35E1, FAM111A, RSU1, GPC4, ERAP1, BCL3, ABCD1, TNFRSF19, RAPSN, POFUT3, ZNF429, AVEN, RCC1, RPS18, SRPRA, GMPPB, AFAP1L1, TP53I3, HS3ST3B1, FZD1, TMED7, CBFB, KRT7, ATRIP, FOXL2, OR4K1, BCORL1, TRIP6, SLC66A3, PCDHB8, FOXD4, HPGDS, LCP1, DDB2, SYPL1, TSKU, TAS2R8, SEC24D, RSPH9, LOC102724197, SIK1, IGFLR1, SLTM, SLC4A2, CAVIN1, MFAP2, DNAJC8, LEMD1, EDEM3, SAMD4A, RGMB, PLEK2, NOL8, RPL39, CA12, SPATA12, LAMB1, HES1, PALLD, SYDE1, HNRNPA2B1, APOA1, SIGLEC10, FNDC3B, DEK, PRR11, USP8, CFAP45, DLX6, RPS3, DHX29, MCL1, ADPRH, NDC1, HLA-C, FYTTD1, IL13RA1, DCDC2C, ERV3-1, AJUBA, PCF11, C1RL, CDC42SE1, RTP4, PELO, MTMR11, SCML4, SUGCT, TCTN2, MRPS10, MSR1, LRIG3, USP17L22, GAA, ABCG5, SPAG6, JUN, MED15, OR2B6, TMEM9B, AP3B1, TPM4, DESI2, MTFP1, PRKCSH, CDC26, TMEM176A, DDC, KRTAP4-8, SPAG11B, PHACTR4, SLAIN2, SPCS1, LAPTM5, ELMOD3, ALOX15B, PABPC3, CHRND, TLCD3A, SPRY2, TDRD15, ADAM12, PNRC1, SNX20, ESPNL, EIF3H, ELOVL5, VAV3, TLR5, SS18, CPSF2, RNF113A, ARMC8, DPT, TYW5, REST, RPL10A, CROT, MUC1, ZNF655, HAPSTR1, UTP23, CAV1, FERMT2, CLEC4A, OTP, NES, EFNB1, NFATC4, CASP2, CWH43, FST, KMT2E, CABP2, CRYBG1, TLR3, BACE2, CSRP3, LACTB2, CENPE, ZNF217, RPS2, IFITM5, CATSPER1, CHCHD3, CDV3, PTGER1, ABCB10, MED13, GTF2F2, ADM, CCBE1, POGLUT3, CEP89, ZNF561, DEPP1, VCAM1, TRIOBP, COL4A4, DHRS3, METAP2, GNPNAT1, TNFRSF12A, HAND2, KCNMB3, AK2, ZNF143, SKAP2, AGTRAP, GNA13, TMEM161B, MRPS17, LIMA1, FGFRL1, CTDNEP1, C1orf185, GOLGA8O, SUPT20H, SPATA31D1, RPS5, ANO6, GPR139, SLC26A7, SIRPG, H2AP, PCDH18, FAM50A, RPS16, ELMOD2, SH3GLB1, PLBD1, MYSM1, PCP2, H2AC18, ALOX5AP, P2RY10, FPR3, ELF2, BOLA2-SMG1P6, RAC2, STX2, MYH16, THOC2, RPL12, GBP2, TASOR, FKBP9, NIFK, TMCO4, RP2, FITM1, SNX33, RTL3, RPL30, FLNC, GCFC2, HOXA7, ZBED5, KTN1, SAMD9, ADSS2, ST14, CTSL, CALD1, MPZ, GRTP1, C1S, QARS1, BLMH, BMP1, IKBIP, ASCC2, TAF6, PRTN3, SCLY, UCP2, DNTTIP1, PYCARD, CD300A, KCNE4, RPL10, WNT6, LGALS9, HSPA6, CAPN5, NIBAN2, PSMD5, GPC3, ADAMTSL4, PYGL, PLAU, NOP16, RIPK1, TUBB6, PKIB, RPL13A, FBLIM1, KANK2, MBOAT1, CIAO2B, RPL17-C18orf32, MAP3K1, DEFB121, RPS15A, CKAP4, TNFRSF10D, FZD7, VGLL4, FKBP10, SERTAD3, ABI3, RAB13, HNRNPK, ABCC3, RP9, TPRG1, WFDC10B, CHST13, ARID5A, NPIPA2, TIMP1, SLAMF9, BHLHE40, TGIF1, TMEM170A, ARHGAP11A, SAMD15, EMILIN2, CCNL1, RUNX3, CHAMP1, FAM86B1, RGS1, SNRPC, APH1A, SPARC, IGFBP5, ALKBH2, ASCL5, TNNI2, CLEC4E, FOSL1, TMEM97, TRAM2, B2M, RAP1B, PLAT, FAM133B, SPATA6, HLA-A, ZNF611, HPX, SERPINA1, THAP8, DDX3X, LMNTD2, RBMS2, MFN1, HSP90B1, ADAM28, SRPX2, SUSD2, MAJIN, SAMD9L, OAF, RHOJ, MAPK7, ADM2, SNRPA1, TFCP2, LIMS3, NAP1L1, TWSG1, FZD2, VPS54, ATR, CNOT4, CTF1, PYGO1, TXLNG, H3-3A, ANXA9, CD44, ZC3H7A, CTDSP1, NFIC, RPL28, CASP7, BSPH1, RPL26L1, TPO, ARL9, UQCC1, TUBA1B, MND1, STMP1, SH3D19, RPS19, VSIG10L, SPATA31C1, WDCP, C11orf24, STXBP2, SLC27A3, FAM180A, ZNF180, TRA2A, TLCD2, GEMIN2, PHF6, CNOT12, PTTG1IP, BZW2, PPP1R42, PDIA4, OR13H1, CTNNA1, POLR3C, TMEM244, SRF, ARHGDIB, IFT25, PRRC1, TNF, SSR1, ALOX5, WASF2, NECTIN2, MAIP1, SFN, FAS, TRIM5, CLEC2B, STK4, CASP5, VMA21, ITPRIP, RDH8, ZIC1, NOBOX, EIF4A1, ARMCX6, SHQ1, ZNF845, ANGPTL4, MRC2, TMEM102, TCEA3, HOXA9, MT2A, DCTPP1, OXER1, SOAT1, PTPN12, RBM46, PITX2, KMT2C, VEZF1, PRPF40A, RARA, SCT, POLR2H, CFAP97, ETV4, TEX30, MRE11, ATL3, GPC6, ZNF480, RNASET2, CD276, AP1S2, CDK6, FBXO39, EVC2, IGFBP2, RMI1, EIF4EBP1, AVPI1, RPS8, CALR, COTL1, CD58, HGF, TMEM123, ANXA1, ARPC5, WDFY2, PPP1CB, CALHM2, CCN2, PDIA3, KEAP1, ACKR5, CCNG1, FYCO1, NRAS, CA3, RCN1, RAB44, RPN2, NAF1, C20orf202, DDX20, SPTSSA, PTBP1, LARP4, FAM120A, PRSS23, ERICH5, LATS2

Column: ADVS-9999-e78208-s001.xlsx-Supplementary_Data_2-Unnamed_4
Genes (9): HEXB, ZC3HC1, SCPEP1, WASF2, SLTM, SF3A3, A2M, PSME4, DAP

Column: ADVS-9999-e78208-s001.xlsx-Supplementary_Data_3-Unnamed_1
Genes (11): TGFB1, TNF, MIB1, CAT, AKT3, WNT1, ENO1, YAP1, LY96, KIF3A, HELLS

Column: ADVS-9999-e78208-s001.xlsx-Supplementary_Data_3-Unnamed_2
Genes (13): FYN, GLI1, SMARCD3, STK11, NOTCH3, LRRK2, SFN, WNT2B, COL2A1, CHUK, AMOT, PAK2, ITGB2

Column: ADVS-9999-e78208-s001.xlsx-Supplementary_Data_3-Unnamed_3
Genes (14): DUSP3, SGK1, FGFR1, AMOTL1, AK5, GCK, LRP5, CSNK1G1, FADD, CSF3, PIK3R2, PSENEN, IRF6, DVL3

Column: ADVS-9999-e78208-s001.xlsx-Supplementary_Data_3-Unnamed_4
Genes (13): COX15, SOS1, SMO, DVL2, SMPD2, RFNG, IKBKB, FGF1, FZD10, EPHA2, CD14, GAB1, EGLN3

Column: ADVS-9999-e78208-s001.xlsx-Supplementary_Data_3-Unnamed_5
Genes (14): MAPK15, SOST, CSNK1A1L, TAX1BP1, WWC1, WNT8B, COX7B, MAP2K6, CHUK, GNG5, PIK3R2, FGF13, FGF4, HIF1A

Column: ADVS-9999-e78208-s001.xlsx-Supplementary_Data_3-Unnamed_6
Genes (14): SDC3, GSK3B, FGFR2, FASN, WWTR1, BNIP3, TNFRSF1B, ATF1, PLA2G2E, FADD, CCNB1, RBPJ, FLNC, GLI2

Column: ADVS-9999-e78208-s001.xlsx-Supplementary_Data_3-Unnamed_7
Genes (14): MTOR, WNT2, MKNK2, DYRK1A, NPHP4, ZAP70, FECH, TNFRSF1A, ERBB3, CDK2, PLA2G2C, GNAS, GLI3, PRKACA

Column: ADVS-9999-e78208-s001.xlsx-Supplementary_Data_3-Unnamed_8
Genes (13): LATS2, WNT9B, SPOP, HLA-E, NFKB2, GNG7, PAK1, PDGFRA, IKBKB, GNG3, OTUD1, AKT1, SERPINE1

Column: ADVS-9999-e78208-s001.xlsx-Supplementary_Data_3-Unnamed_9
Genes (14): GRB2, ABCG2, HES1, USP2, TGFB2, EVC2, IRS1, PIK3R1, AMOTL2, GYS2, MAPK8, MAPT, FZD5, TLR4

Column: ADVS-9999-e78208-s001.xlsx-Supplementary_Data_3-Unnamed_10
Genes (14): MAPK14, PRKACA, EPN1, KAT2B, GLI3, GSK3B, NFKB1, PLK1, MOB1A, ALDOA, NSMAF, PDPK1, IGF1R, DVL1

Column: ADVS-9999-e78208-s001.xlsx-Supplementary_Data_3-Unnamed_11
Genes (14): PIK3CB, TRADD, ROR2, OTULIN, EGLN1, ITGA6, SAV1, MAPK10, SIRT1, NOTCH4, RICTOR, PDGFA, PRKACB, PIK3R4

Column: ADVS-9999-e78208-s001.xlsx-Supplementary_Data_3-Unnamed_12
Genes (14): STK3, CCN3, EIF4EBP1, KRAS, LCK, XPO1, ITGB4, SMAD4, TXN, PRKACA, RAC3, PPP2CA, PPP3R2, CUL3

Column: ADVS-9999-e78208-s001.xlsx-Supplementary_Data_3-Unnamed_13
Genes (14): MAPK7, WNT3, REL, IKBKB, BCL2, STK4, TNFRSF1B, SLC2A1, LAMA3, MAP2K4, CXCL12, CSNK1A1, RACK1, FOXO3

Column: ADVS-9999-e78208-s001.xlsx-Supplementary_Data_3-Unnamed_14
Genes (14): AKT1, CD4, ATF2, NGF, ZAP70, TAOK1, SPOPL, WNT10A, USP21, STRADA, ABCB1, MST1, SMARCA1, TJP1

Column: ADVS-9999-e78208-s001.xlsx-Supplementary_Data_3-Unnamed_15
Genes (14): PRKACG, RASGRF1, NR3C1, LRP5, PGF, ADM, SPATA2, TTBK1, NRARP, USP7, FZD4, YWHAB, SMARCE1, RELA

Column: ADVS-9999-e78208-s001.xlsx-Supplementary_Data_3-Unnamed_16
Genes (14): RAPGEF5, SOS1, G6PC1, WNT1, PPP2R1A, CREB3L1, MAP3K3, YWHAE, PTCH2, STUB1, AK7, PFKL, CSNK2A1, DVL2

Column: ADVS-9999-e78208-s001.xlsx-Supplementary_Data_3-Unnamed_17
Genes (14): MAPKAPK2, CASP3, DKK1, COX17, PLA2G4B, WNT9A, MALT1, TGFB3, FOXO1, PPP2R2D, CSNK1D, NCOR1, TNF, IGFBP1

Column: ADVS-9999-e78208-s001.xlsx-Supplementary_Data_3-Unnamed_18
Genes (14): PTEN, IKBKE, MAPK11, IHH, PPP2CB, PLIN2, RASGRP4, HEY1, MAP3K3, SDC4, FASLG, LATS1, COX7B2, CACNA2D1
